Paper: PMC8027475
Gene lists read by software from the paper's tables and supplementary files (Rummagene). Names were converted to human gene symbols, whatever the organism studied; row order is not kept.

Column: Table_2.xlsx-DEG_CB12_2dpi-Gene_Symol
Caption: < 0.05 and log(Fold Change (FC)) > 1.6 ( Tables 3 ; S1 , **S2**)  Click here for additional data file
Genes (10): H1-0 FOXJ1 ANK1 CYP1A1 CA13 MFSD2B HBA1 SLC4A1 HBM CYP1A2

Column: Table_2.xlsx-DEG_CB12_4dpi-Gene_Symol
Caption: < 0.05 and log(Fold Change (FC)) > 1.6 ( Tables 3 ; S1 , **S2**)  Click here for additional data file
Genes (37): CCL19 VCAM1 CKMT2 SOCS1 EPSTI1 IFIT5 SAMHD1 CDHR1 RPH3A CMPK2 SLC5A12 PDCD1LG2 LY6E STAT1 ZPLD1 ADH6 RASD1 GBE1 RD3 ACOD1 IFNG SLC2A6 CCL4 IL13RA2 SOCS3 IL4I1 RSAD2 STC2 HOXB9 MX1 RNF213 IL1R2 SLC16A6 BATF3 CD274 TIFA OASL

Column: Table_2.xlsx-DEG_CB12_6dpi-Gene_Symol
Caption: < 0.05 and log(Fold Change (FC)) > 1.6 ( Tables 3 ; S1 , **S2**)  Click here for additional data file
Genes (364): NPSR1 HGF SCNN1D SDK2 IL4 MYH7B CFAP100 S100B PLA2G2A LACTBL1 SLITRK1 GRIN3B NES CLDN1 SIAH3 SLC5A11 CHRDL2 AGMO ATP6V1G3 KNG1 IFNG DRC7 DUSP4 COL14A1 OASL CPO FABP1 ETV4 CPNE7 SLC26A9 PDX1 RND3 PTPRO SLC2A9 FAM169A CYP2U1 PHYHD1 SDC1 IFIT5 TMEM174 ANKRD33B RAG2 CCR6 ANXA10 MESP1 CCK SLC38A3 HIF3A FABP6 GLDC CXCL13 FGFBP1 SOCS1 PLA2G5 SCARB1 EPSTI1 SERPINB5 CDHR3 PTGER3 TP63 BPIFB6 PFKP GCM1 TMPRSS4 CSF3 F2RL3 PHGDH PRKG2 CMPK2 SLAIN1 INSC STAT1 ENPP7 MMP13 THBS1 CRLF1 GSC LRRC75A OTOP1 COCH TNFRSF8 DHRS9 HABP2 TFF2 USP35 SH3BGR IFI6 MTNR1B KCNA10 FAM180A GRIN2A VSIG1 PAX3 CYP2D6 EPB41L4A TBX19 FTCD CELSR1 STC2 ANKFN1 NPM3 GNAZ IFI27L2 MET FGB EGR4 EPB42 MYOM2 VRTN CLCF1 FETUB GABRR2 SLC38A11 CCR10 NDC80 KRT12 MEP1A CNMD FLVCR2 EDNRB GZMA BCO1 SLC2A1 PCDH15 ITGA2 HESX1 NEIL2 FSTL4 GRM4 SPACA9 CIMIP2C SLC16A3 R3HDML HSD3B1 IL4I1 MAP3K7CL SLC7A5 HK2 TXLNB SLC6A12 NHLH2 CYP11A1 ACOT12 DKK2 NRG1 WNT7B NPTX1 LEFTY2 CDK15 ABCB11 TMC2 HSPB2 CRYBB2 TGM3 OCSTAMP RAB11B RNF213 TMEM132E ATF3 BPIFB3 CES2 C1QB WNT9A FST MLPH MYBPH SERPINE2 TNFRSF13B KCNA3 SLC13A2 MEP1B DCXR MUC6 TNFSF15 LRFN5 SOCS3 GJB3 ADH6 SLC26A3 RSPO4 GBE1 TMEM100 TNNC2 DCT NTMT2 AGBL1 F9 TMPRSS15 SLC26A4 HOXB9 CHRNA2 GABRA1 CHST1 IRX1 FBXO15 SLBP HVCN1 JCHAIN IYD NKX6-1 RASAL1 CENPO ZP3 ADAMTS18 CRHBP SLC6A20 FGF18 ARX SLC16A5 ADH1C FN1 SERPING1 CDH8 EDA2R MYOM3 HSPB9 NPY4R SLC7A13 VSNL1 WNT7A SPIC PPIL6 SLC1A4 TMEM61 SRMS MX1 SLC7A1 WNT2 IGFBP1 BLVRA KRT15 DRC11 MOV10 ELOVL3 STX19 CCL4 ANO5 MANEAL MINDY4B RARRES1 PCK1 SCD DDC TRPM6 MAOB HOXB13 KCNG3 P2RX2 BATF3 CLDN25 HMCN1 ARID3C PKP1 VCAN ARC LIPH ETNPPL UNC119 ART1 IL12A MNX1 PLEKHH1 WNT5B C1QL1 SLC23A1 KCNK16 DRD5 CEBPB CDA CYP4V2 RFX4 OBSL1 COL9A1 CRABP2 TMIGD1 XYLB G6PC1 MYL10 HORMAD2 WDR64 COL18A1 TM4SF19 RD3 SAT1 APOH RBFOX3 AJAP1 BARX1 CUBN EGLN3 CPA5 RLN3 FGG PDK4 GRP SLC25A48 PLEKHS1 GSDME TNNI2 STING1 KLHL34 SLC7A9 KRT75 RGCC CD72 GALNT9 THEMIS2 NGEF SLC6A13 CHSY3 LCT FABP2 ABHD3 SCN5A NTRK3 KRT19 FSCN1 BAMBI TPH2 GNA14 MME UMOD DCSTAMP GCNT3 STRA6 SLC34A1 SLC5A12 NME8 EREG TMEM86A TMEM37 IFIH1 SEMA7A RBP4 CHST9 STC1 RSAD2 GRIA2 ARID5A KCNJ5 VTN LGR6 CD1C PODXL2 DSEL HPGD RIPPLY2 GPR132 NIPAL4 LY6E IRF1 EDN2 SPP1 IP6K3 SRD5A2 IL10 TTR LIPG CACNG7 HCK AVPR2 ADORA1 AIFM3 SUSD2

Column: Table_2.xlsx-DEG_CB12_8dpi-Gene_Symol
Caption: < 0.05 and log(Fold Change (FC)) > 1.6 ( Tables 3 ; S1 , **S2**)  Click here for additional data file
Genes (82): TRPC7 NR0B1 FGG TDRD5 ADH1C F9 NPFFR2 AQP10 ADAMTS18 GZMA NEIL2 APOH GLDC PLEKHH1 LECT2 MEP1B SERPINA10 KATNAL2 RGCC LRFN5 KCNJ15 ANKFN1 BLVRA ATP6V0D2 DCSTAMP CCR6 SCARB1 GJA9 SLC5A12 ART1 SEBOX SLC26A3 HMCN1 SCN1A S100B ZNF804A CYP1A1 GRM4 C1QL4 ANXA10 OTP LYG2 IL26 TMIGD1 MYL10 IFNG BMP3 ETNPPL ASIC5 PDX1 NIPAL4 GPR78 AGBL1 CCK GRPR PCDH15 NTRK3 ABHD3 SLC6A20 HMGCS2 CCR10 WNT7B SFTPA2 JCHAIN ELFN2 KNG1 RBFOX3 IGLL1 GPNMB SLC13A2 DSEL CA7 ALX4 TMPRSS15 WEE2 AVPR2 SLC25A48 CPA5 TMPRSS3 SLC6A12 REN LRRC39

Column: Table_6.xlsx-Sheet1-Gene_Symol_Ensembl_Gene_ID
Caption: in this region that were differentially regulated at one or more time points ( **Table S6**)  Click here for additional data file
Genes (24): BPHL IRX1 NR4A3 RIPOR2 ZPBP SLC6A19 UPP1 DSEL IFI6 DNAH5 SEMA5A ROPN1L CDH18 SERPINB2 SUN3 MOG CDH20 IRF4 DIPK1C IKZF1 DDC SERPINB5 FBXO15 ANKRD33B

Column: Table_1.xlsx-DEG_15I_6dpi-Gene_Symol
Caption: Ratio (FDR) < 0.05 and log(Fold Change (FC)) > 1.6 ( Tables 3 ; **S1**)  Click here for additional data file
Genes (582): LIX1 ADH1C SFN NPY4R RGCC TNFRSF13C PLK1 RAB44 DHDH HPX RASD1 TMEM61 CCR8 PTX3 ABLIM2 FSCN1 KLF4 SACK1B IL22 THEMIS2 VPREB3 SIX1 RGS1 CACNA1B RUNX2 C8A NUP210 CHRNA9 FIGNL2 BPHL SLC25A29 PIK3CD RNASE6 MMP7 GRIN3B KCNK17 DCXR PHYHD1 IRF5 KCNJ16 IGF2BP3 SLC5A12 RUNX1 RGS19 ARHGAP25 ZNF366 CMTM7 MYO7A TXK CENPU CYP4V2 SMC2 ASCL4 ATG9B HESX1 GPHB5 MYBPH TIFA TRPM8 TRAT1 TOX3 CYFIP2 BFSP1 CSF3 CFAP100 SKAP1 CXCL13 TFEC TMEM268 ANKDD1B ANKRD33B VWA2 FAM124A NEK2 GLDC SPP1 DEPDC1B CDHR1 DDO RHOG SPI1 ADM CELSR1 RIPOR2 BBOF1 BCL2A1 MYOM2 GJB3 IL1B DNASE1L3 CPA6 CARMIL2 RFX4 CD8A POU3F4 STAT4 XCR1 GPC3 FGF22 DUSP4 CNN2 TNFRSF18 MTHFD2 IL20RA RIMS2 ABCB11 LHCGR PYGO1 CCNB2 CDX4 GPR183 PLIN2 PROK1 GPR171 C1QC SLC1A4 CLIC2 RD3 NRG1 CD274 TERF1 CYTIP S100A16 SATB2 RARRES1 COL9A1 IGFBP1 TBX19 TOP2A GRPR NKX1-1 LCP2 IL13RA2 CD180 SOCS3 G6PC1 ALDH1A1 KNG1 PPM1J CCR4 CD79B TNFRSF8 TMEM213 RLBP1 QRFPR FANCB RGS20 CDHR3 NOXO1 KIF24 MCTP1 KCNA10 GABRR2 WDFY4 MAP3K7CL GAL3ST2 SORD RASSF2 SYT2 LCK NLRC3 PHACTR1 IL10 CYP4A22 KLHL35 AGTR2 RAB11B PLCB2 CHRDL2 MASP2 DCSTAMP SLC2A6 SLC23A1 ANKRD55 BUB1 PKP1 LEF1 SOCS1 NPM3 CD4 ZP3 RGS9BP TM4SF19 FTCD PGBD5 PRKCQ TAC1 LAMP3 CD247 ETV7 KIF15 SLC16A5 SLA NRAP DEPTOR PMP22 ARPC1B NGEF BCAT1 MYO1G MPEG1 CYP24A1 ANKRD1 RAD54B ETNPPL ADGRG5 RBM43 NDC80 SLC6A13 BMX SYK BAMBI FUT7 ARL2BP UPP1 CAPN14 NR0B1 COL17A1 CYBB DRC11 FAH MZB1 ATP6V0D2 C1QL4 LIN28B PMAIP1 MYBPC1 SPC25 GNA14 BTK TNFRSF13B A4GNT NEK5 DAPP1 IYD TTR HIVEP3 IL10RA SYNGR3 KCNJ5 CHPT1 HPGD PSTPIP1 SEC14L5 ABAT SSTR3 SYT8 GRAP TNN HTR7 CD86 C3 GJB1 PDX1 FLT3 SPIC CYP2U1 NCF2 TRAIP IL7 PTH1R DAZL FGF14 CTLA4 NCKAP1L SLC35F2 MYBPC3 ARID5A PAG1 SIRPA SLC6A14 SPP2 FABP2 PLAGL1 NUF2 CHRNA2 KIF4A CRABP2 ADH6 CRLF1 ZAP70 EGR3 INHBB TTC36 PAQR5 LMOD3 IRF1 GRIA4 IL21R DSEL CABP7 ADRA2A IL21 PLA2G6 IL12A CNP DPEP1 SLC6A20 LRRC39 THRSP KIF18B SLC25A47 PKP2 IKZF3 C1QB DDX4 IRF4 DIAPH3 NR4A3 RASAL1 NCF4 KRT222 IFT57 HABP2 CD72 CHST9 SH2D1A IFNG C1S ABHD14B EDN1 MARCHF1 CD6 F9 INPPL1 CXCR5 ITK DTX1 TNFSF8 MYO1F TAF4B GZMA ARSI PPAT MASP1 ADAMTS18 KCNK16 ZPBP TRAF5 CCL17 KIF21B POU2AF1 POU6F2 HASPIN LCP1 ERC2 LRRTM2 SPATA4 RASSF5 DLEC1 ARHGDIB S100B P2RY12 GAS2L2 PCK1 RIMS4 GPR132 GDA STAT1 IL9 ARID3C BATF KNSTRN PCDH15 MATN1 P2RY6 SERPING1 SLC5A11 BMP3 CHST2 INS-IGF2 TMEM174 TECRL ARHGAP45 DRD5 IL2RG NRK EVI2A P2RX3 KRT12 TRAF1 PARVG VSIG1 CXCR1 P2RX5 HOXA13 PHEX LY96 TASL SLC1A6 IGSF11 LIPG FOXL2 AOAH ART1 CYP11A1 JAK3 NMRK2 IRF8 NRG4 PIF1 ARHGAP19 S100Z GSTA2 PAX5 ONECUT1 GPR174 LMNB1 CCL4 FAM107B CDC20 ASIC4 SLC16A3 SLBP PIK3R5 IL18R1 DTHD1 KCNAB2 FKBP6 SERPINA10 STC2 GBE1 DRC3 CCL19 BANK1 KCNK15 STING1 IL4I1 MINDY4B AJAP1 SLC26A9 CCNB3 HEY2 F2RL3 BTBD17 PI15 LPAR6 VRTN SLC7A9 HAO2 CALHM6 ZNF750 SRMS FABP6 PON2 DOCK2 CCR7 RGS17 EOMES SAMHD1 STEAP3 PLEK GYS2 SCRT2 HCLS1 ANGPTL7 PTAFR GNB3 MYOM3 APOH CPNE7 AURKA CKS1B RAB38 CD28 AMY2A TNFAIP2 GJB2 KPNA2 LMO3 ETV4 SEBOX GYG2 SMIM18 GCNT2 SLC7A5 KCNH4 MYL10 BIN2 EGR2 COL14A1 APBB1IP SLC26A3 PTPRC HEBP2 BATF3 S1PR4 XRRA1 ACOD1 RAC2 RFLNA FAT2 DCLK3 KCNA3 FETUB GPR18 LIMD2 SLCO5A1 UBASH3A CCNA2 IGLL1 RLN3 PROKR2 SEMA7A THEMIS HMCN1 NPW CTSC PTPRO PLD4 P2RY8 FAM180A CCR2 WNT9A CST7 ANKFN1 ORC1 TMSB15B SLC5A8 CD5 PBK CAMK1D PLA2G5 EPCIP FBXO47 GPR35 ASS1 NHLH1 PSTPIP2 GSTA3 CCL1 RNF208 LRP8 PRKCB CD38 HVCN1 DMRTA2 ELOVL3 FYB1 WNT16 ENTPD5 CCDC60 TNFSF13B LRG1 SGPP2 IL17REL WNT7B IKZF1 HAUS1 CREG1 CDC20B ST8SIA4 NIPAL4 NTMT2 ANO5 HORMAD2 CORIN SERPINB2 AICDA BORA RHOV ATOH7 MAOB TCF7 SRD5A2 NKX6-1 CXCL8 CD48 CNRIP1 WFIKKN1 IL16 CENPO CNMD CD8B JCHAIN TRPM3 SLC46A3 DMC1 ARHGAP15 ITGA4 VCAM1 TMIGD1

Column: Table_1.xlsx-DEG_15I_8dpi-Gene_Symol
Caption: Ratio (FDR) < 0.05 and log(Fold Change (FC)) > 1.6 ( Tables 3 ; **S1**)  Click here for additional data file
Genes (352): SLC5A8 GBE1 LRGUK ARHGAP19 PRKG2 TERF1 CRABP2 AMBP FSTL4 NUF2 NPM3 ABCB1 TRPM6 CENPL MEP1A PHGDH CDK1 SLC35F2 RGCC SLC16A8 CKS1B TBX19 CUBN RACGAP1 INS-IGF2 VTN SCD LY6E S100B ANO5 THEMIS2 DEPDC1 ADAMTS15 SLC26A9 GRPR LRRC58 ERCC6L ABHD3 ADAMTS18 SLC1A1 GRIN3B HPX GJB2 LRFN5 ORC1 NGEF BEST4 SLC6A12 IYD PBK CHST1 KRT6A ANKFN1 ABLIM2 COL4A3 BATF3 CENPI CCK ABAT DHDH JAKMIP3 ADRA2A LRRC52 DAO TTR DMC1 C1QA DDO AGTR2 TMPRSS15 KCNA10 SCARB1 GYS2 P2RX2 SH3BGR CASP14 ETV4 FGA PCK1 PPEF2 SKA3 RGS9BP F9 HPGD UPP1 QRFPR AMPD3 SLC26A3 CDHR1 GPR78 RHPN1 AQP10 NRAP TRIM55 CRB1 TRIM36 STOML3 BRCA1 SLC5A12 MCM10 SCN5A PLK1 UBE2C STC2 CFAP100 DLEC1 FOXJ1 HESX1 FOXM1 ADIRF NEK5 CKAP2 EYA4 POU6F2 KCNA3 CAT CIB3 GABRB2 SEMA5A CHTF8 SCG2 SLC13A1 SGCZ MYL10 ACE SMC2 CENPW FETUB SLC25A48 SGO1 C8B MASP2 HASPIN NCAPH CA7 FEN1 RSPH14 SHCBP1 CDC20B CENPU MAP3K7CL RARRES1 ATP13A4 CIP2A EGFL6 GNB3 HSD17B3 SLC5A11 LIN28B ASS1 CDX4 NEIL2 DLGAP3 BUB1 KNSTRN USH1G KIF18B CDCA3 NME8 IL10 NR0B1 TMEM61 MYBPC1 NEK2 BST1 CPA5 LIPH E2F7 KCNJ16 SERPING1 RD3 SLC6A19 KIF4A IL5RA KIAA1958 MEP1B OCSTAMP RASGRF2 GRIN2A HAUS1 SLC7A9 HMMR DCXR PON2 SLC23A1 CDA TMEM268 C15orf62 OTOP2 AGMO BMX SLC13A2 IL9 C6 DPEP1 SPATA4 TTK COL17A1 MIS12 ACTC1 IL4I1 HMCN1 PEPD DDC CPO GZMA CDC45 IGF2BP3 AOAH KNG1 BIRC5 LRRC39 KCNU1 CDHR3 MYO7A CYP4F11 SLITRK1 C1QC SCRT2 MYOM2 CYP3A5 CCNA2 SLC3A1 CACNA1B CCNB2 CENPA GJB1 SEBOX SLC10A2 S100Z CENPP GSDME C3 ART1 DLGAP5 PMP22 KCNK17 MME CDC20 KPNA2 TOP2A MAOB SLC11A1 DCSTAMP FTCD COL9A1 CABCOCO1 APOH TMEM213 TMIGD1 CYP2D6 CYP17A1 DIAPH3 SCNN1B NCAPG2 IFNG AURKA TIMD4 RGS16 TRAIP DSEL CYP4V2 CORIN SH2D1B SLBP FBXO15 ENPP7 TAFA4 CIT DUSP4 FIGNL2 CYP11A1 TMEM174 ADH1C CCNB3 BUB1B GNA14 ATP6V1G3 CRMP1 OTOR KCNK16 NTMT2 ADH6 ARSI DRC3 OTOF EOMES RNASE6 SPC25 CENPO TM4SF19 ALDH1A1 HAO2 CNP RAB11B PTTG1 SPAG16 SACK1B SORD NDC80 FGF22 ATP12A PIF1 ASCL4 EXO1 CRLF1 CFAP144 AGBL1 TDRD5 DNA2 BCHE DAB2 C1QB MAD2L1BP TMC2 KIF20A GNLY CCL4 F7 NMRK2 ST6GALNAC1 BMP3 SUSD2 EMX2 FADS6 KCNJ11 MYOM3 ETNPPL AXDND1 KLF4 PVALB LCT G6PC1 GCNT3 BORA TRIP13 KIF15 RAD54B DPP4 GPR6 NTRK3 MYH7B ATOH7 POU3F4 IGFBP1 CCR9 PHYHD1 F2 PLEKHS1 GLDC FGG SLC6A20

Column: Table_3.xlsx-Sheet1-Cluster_1
Caption: . A network graph of unbiased gene-to-gene clustering was constructed ( Figure 2B , **Table S3**)  Click here for additional data file
Genes (1013): MCRIP1 PFKFB2 ECH1 PSMG2 PIPOX PPM1L PTGR1 MIEF2 GNMT TXNL4B RHPN1 ADI1 MAN2B2 ACOT13 BRI3BP HGSNAT ANKH CREG1 MRPS25 PIGN KDM7A GK EZR NMD3 SLC19A1 NIPA2 BSG CR1L SLC25A48 ECI1 PLA2G12B RAVER2 ANAPC16 PLEKHA3 SLC67A2 PIN1 TCF25 CD2AP CHST6 EHHADH TM2D3 SLC28A2 DERL3 TWF1 GPBP1L1 PCBD2 VTA1 HPGD GABARAPL2 THRA NUDT7 CCZ1 SOAT1 COPS7A XPNPEP2 ADRA2A ABCG2 PUS7L MEP1A MRPL32 COX7A2L LAMP2 SLC15A1 SYAP1 CDC50A SNX6 BAIAP2L1 LPAR2 SLC7A9 PRKN TMEM9 GSR OSBPL1A FGFR1OP2 ACADSB NDUFB3 MRPL2 DNM1 SGTA ATL2 ZFYVE1 ESPN OCRL CERS2 TPCN2 CLTB SLC38A10 DDC EEIG2 KLHDC2 ANO5 WBP2 SLC35A1 RSL1D1 TDP2 GSTO1 RAB19 DQX1 SGMS1 USP2 SELENOO GCOM1 TMEM183A ACOT8 CPOX COL17A1 WDTC1 STX18 NR1I3 CANX CD151 LRRC73 TBX19 MACROH2A1 MGAT4D PTPRN LAD1 KYAT3 SLITRK3 MTERF2 EGLN3 FAM13A OTUD3 PGRMC1 UEVLD PGPEP1 DGLUCY CBR4 GPAM GGA1 EFHC2 HMGCL GPAT3 UBAC2 HYAL1 UPP1 SOD2 VSIG10 MAP3K15 CDHR3 RFNG TXN2 TMEM59 MIMS2 CROT HMBS ABCB9 FAABTP IGFBP2 STC2 ATOH7 ENPP7 CYP2U1 RIMBP2 MIEN1 RAB8A CTDSP1 BLTP2 FOXRED1 CHMP3 ARL9 HS3ST4 ANPEP LPAR5 LIPI ACADS FLRT3 DYNLT3 CAT C1orf74 SCTR PC SLC30A4 PNPLA7 NIPSNAP1 ALDH9A1 DNAJC19 SLC5A11 LPGAT1 KLF10 DNAJB2 VDAC1 CUL3 MFGE8 ING5 HDAC10 APPL1 FGFR4 YIPF3 N4BP2L1 SDHAF4 PKP2 CLINT1 GCSH TSPAN3 SLC27A5 TBC1D10A SLC7A6 CNPPD1 ERAL1 NR2C2AP UBE2B SH2D4A RNF185 SLC16A4 SLC46A1 MRPS17 FAM114A2 REEP5 DPEP1 OMA1 HNF4A SPPL2B RHEB MTHFSD CYP3A4 TP53TG5 C15orf40 SLC6A19 CCDC28A CLN8 ASRGL1 TMEM37 FZD5 GAB1 GSTZ1 OTUD5 ETNK1 SQSTM1 SMPDL3B FRRS1 CD99 ZNF706 AGTRAP AVL9 OGFOD3 BROX SNX4 SLC35F2 STX7 ABCG5 ACY1 SFXN2 MAOA IHH S100B ATP6AP2 PEMT UCHL3 CITED4 GMPR TSPAN13 CIB1 KLHL2 ZDHHC9 PHOSPHO1 NEDD9 SMDT1 RAB11A SNTB1 GSDME C7orf25 RNF14 STX2 OCIAD1 CFAP45 GSS VIPR1 TMEM14A GRAMD2A SLC31A1 PLPP6 COMMD5 MME ABCB1 SLC25A6 ESD HACD3 SLC13A1 ECI2 USH1C WWOX ENTPD5 VMA21 ABCC2 SNX17 SACK1B LEAP2 PEPD PDK1 FLVCR2 NR2F6 MYOM2 SLC16A9 DERL1 AGA NHERF1 RAP1GAP2 CSTB RAC3 COMMD7 NR1D2 GPR160 ACOT9 QDPR FBXO3 KCNJ16 TPRG1L ARMH3 RAF1 AKTIP INPP5A NUDT9 LAMB2 RIDA POLE2 NIBAN2 CYB5A GDF9 NHSL1 FBXW8 YPEL5 SLC6A4 SLC52A3 PSMD9 ABCG8 APMAP PLEKHS1 PRAP1 COPS8 CLDND1 CNBP POMK BAMBI FBP1 HDHD5 STK40 LRSAM1 PPIP5K1 FAM135A FAM8A1 PSMF1 HYI ADCK1 FBXO30 ACSF2 ABCC6 TMEM213 MEST ANKS4B FETUB HERPUD2 CEP104 ZMYND12 SCP2 PGLYRP2 ANKRD27 ITM2A DAO SERAC1 SETD4 PHYKPL STK25 VWA8 CRIP1 GOLM2 PCYT2 TMEM45B SLC1A1 SLC16A6 RAB11FIP2 FER1L6 EDF1 ANXA13 LRRC8D PXYLP1 SLC60A2 PPM1M PGAP3 BAG4 NRAP PTGR3 SRD5A3 PEX11A TJP3 KARS1 CHMP4C RAPGEFL1 TBC1D24 MAPK6 CREB3L3 INPP5B DZANK1 AK3 TM6SF2 GK5 PRKACA MDH1 NDUFA10 FAM185A MAPKAPK3 DAB1 ANTKMT SGK3 IMPA1 RER1 NEK3 SNX33 GALNT1 SYTL1 EVPL DDO MTMR6 PRKCZ SPPL3 UGDH TMEM128 GRPEL1 DNAJC8 ABCB6 CYP46A1 GDPD2 CALM2 CTSO TMEM171 PFKL DEGS2 ACTA1 GATA5 DEPTOR NHERF4 MGAT5 ACOX1 ACAD10 FAM177A1 PDZK1 CDA ZDHHC7 DNAJB12 NBAS TEX2 MOGAT2 THNSL2 SERHL2 HPS6 AZIN1 AP1S1 MAN1A1 MRPL38 NSG1 CCDC97 ACYP2 NCOA4 UBIAD1 REXO2 MBNL2 DNAJC28 VDR RPL35A DERL2 PEX16 NPTN STYK1 INPP5J GPR180 LMBRD1 PLIN4 GPN2 GRAMD1C SPG7 RGS11 MAP2K1 SNAP23 ASAH1 TIMM21 RAB2A CA9 TMEM144 SLC22A13 ENPEP RD3 SLC35D4 PPP1R3E LANCL1 CCNI VTN SATB2 TM2D1 SLC4A2 NAPA PWP1 UBE3B KIAA1191 AKR1E2 SLC5A6 BSPRY PLSCR1 MICU1 SIGIRR MGST2 FBXW5 RBM41 RMP64 TMEM170A DPM2 CYP3A5 AKR7A2 FAM204A MARVELD3 DIO1 NRBF2 DLD GPHRB NCSTN SHLD2 SLC51A DAP TEF ENSA ARHGEF26 THAP4 C1orf50 HPGDS MYOM3 PHC1 RWDD4 CDR2 AIMP2 LRRC58 WWP1 HSD17B11 CLCN5 PPA2 IL15 SERINC3 STOM SDSL GUCA2A ACADL TMEM184B CHP1 CUBN TUBGCP6 WBP1L AIFM2 FAM91A1 LDAH ACAD11 CGRRF1 IAH1 CLIC4 RHOD ASAP3 STK3 ORMDL3 WWC1 CMAS LGI1 VAPB IQCH PCYOX1 GLUD1 ADH1C BSDC1 EPHX1 TMCC1 BMP3 ATP6V0E2 SLC2A2 GTF2IRD1 UBE2Q2 NDUFA6 TMEM9B PM20D1 SLC18B1 BAIAP2L2 UMPS NARS2 ACP6 TENM3 MRPL34 SLC25A24 ARFIP2 ZFYVE9 CHMP5 CYBRD1 DCAKD BORCS5 FPGT PDE5A XYLB RNF10 GUCY2C FTCD SMIM12 CUL4A KLHDC4 RTCB CNNM2 MON1A CHMP1A TSC22D3 C11orf52 SORD CASKIN2 MIGA2 CCDC47 ETNPPL DPYD TMEM86A CCNC PRKAB2 MARCHF6 GDPD1 H6PD SLC25A34 ZNF319 CLXN LAMB3 CILK1 FBXW4 D2HGDH MARCHF1 UGT2A1 ACAA1 PCYT1A C2 KIFC3 MAOB SLC23A1 SLC25A20 CHMP2B HDAC11 KALRN AKR1A1 ID3 PHLPP2 GBE1 PRKCA AARSD1 ELOVL6 NQO1 ATP6V0A1 GTF3C6 SLC1A7 RNF141 FNTB NBR1 BET1 PRDM4 TMC2 DHRS7 MLST8 DDHD2 SLC3A1 IFNGR2 MCUR1 AHCYL2 CEPT1 CPE MGAM GTF2H5 ATP7B DNAJC5G SLC39A11 GSTM2 ABCD2 VAT1 UBALD1 SPIRE2 SLC47A1 RNF103 SULT1C3 HMCN1 AS3MT SLC27A4 SMAD1 HEXA MACO1 CDKL1 PLBD2 EPHX2 RWDD1 MTIF3 ATP6V1D ABCF3 PTGDS NAPRT RALY UCK1 SLC46A3 FN3KRP BAAT TRH DOLPP1 CRACDL HADH ABCA5 SLC11A2 LRP12 GPS1 TMEM35B RPS27L CYSTM1 STAU2 TRIAP1 DEF8 HDDC2 TOM1L1 ANXA4 STAMBP PBLD ATG9B CYP4F11 ACE2 AIG1 CDHR2 TSPAN15 RMDN1 SLC25A16 SLC4A4 CERS5 MTERF3 EMC3 IVD CYB561 DPCD ACE FMO4 CNNM1 SLC30A1 DHCR7 G6PC1 ANKZF1 BMX ETFRF1 HEBP1 CLDN10 TMEM38A DPAGT1 NRG4 FRMD4B MYORG HIBCH RNF13 ZDHHC23 PIGQ ZFYVE21 PARP16 FBXO8 TBL2 DECR2 DEGS1 ADH6 COMTD1 ACMSD SDR16C5 GNPDA1 MCM8 SAXO5 DHRS11 FBXL3 YME1L1 NR3C2 DCTN6 XKRX PLCD1 DPP4 CYB5R2 KIAA1671 CYP4V2 PMP22 TTC38 P2RX4 C19orf25 WSB2 RGS9BP NDST2 AGMAT HDLBP MTUS1 GPR156 MGAT4B ACSL1 DSG2 MFSD11 SNAP29 TERT TYRO3 SLC2A5 TRAK2 LYSMD4 ZRANB1 TMEM63B LTO1 TMIGD1 MEP1B KTN1 SNX7 TSG101 ABAT SUSD2 ZDHHC6 SIRT3 IYD TPRA1 HABP2 PRKAG2 MINDY1 ST6GALNAC3 COQ9 SESN2 RGN SFXN4 RGCC FGF1 VEPH1 DPT JMJD8 SPPL2A NF2 RRBP1 PMM1 FLVCR1 SELENOI SNX14 ALAS1 KY SYDE2 PPP1R17 BDH2 RNASEL WIPI2 RIC8B WRN CPO HACL1 ACP2 IFFO2 LRP5 OARD1 CCNYL1 ULK2 NUDT19 LURAP1 RRM2B CACNA1B ATP1A1 RNF139 SLC35B1 SOD1 TMBIM6 TSC2 APLP2 WBP2NL TYW3 SEC62 TMC7 PM20D2 BCO1 OXNAD1 INTS10 FBF1 PIK3C2G ALDH1A1 PEX3 CLCN3 AMDHD2 YIPF4 ERGIC3 FHIP1B MAD2L2 CTSZ GANC GYS2 CNKSR1 PAFAH2 NIT2 METTL22 NDFIP1 GLB1L2 PLAC9 SOS2 GNB1L CLCN2 UHMK1 SGPP2 TMEM50A RTN4 SLC8B1 ARHGEF37 NGEF LZIC DBNDD2 COQ3 CES2 DNAAF2 BNIP3 TMEM269 NPEPL1 HAAO TESK2 TVP23B MSRA CIDEA KLHL15 GPATCH2 PAQR3 OSBPL2 RPUSD2 SLC44A3 GSTK1 WSCD1 RAB43 PON2 PEX5 SLC37A3 ECHDC1 RRN3 DLEC1 SFT2D2 PDGFA SHROOM1 SLC25A43 ST3GAL5 HAGH SMUG1 CYP20A1 SNX12 PEX14 P2RY4 SUCLG1 CARD10 MKS1 AIFM3 ALPP CRYZ HID1 BCHE AMFR TMEM129 NFKBIE LRRC23 UGP2 PRDX3 LRRC14 LGALS3 CMC4 MAP2K2 CHAMP1 FABP2 KRT222 NDUFB10 CD99L2 NUDT15 CPPED1 FA2H IL22RA1 CLPTM1L DCXR CLRN3 CNIH4 ENTPD4 MCU FUCA1 SLC20A1 SKP1 USP36 TXNDC17 ARHGAP42 MYOM1 FAM89A MELTF IDH1 RXYLT1 PHYH LCLAT1 MPP1 F2 CDK19 GDPD4 DESI1 FAAH2 TINAG C1QTNF8 LAMTOR5 SLC35D1 PIGK PXDC1 TRUB1 EPN2 FGD4 ITPK1 STS SLC16A5 DLG3 TAPT1 SAR1B EGLN1 SCAMP5 LIMK2 WWC2 RBKS TMEM41A SEPTIN12 PIN4 TBX3 SLC67A1 SCARB1 RNF34 KLB ERLIN2 EIF2A

Column: Table_3.xlsx-Sheet1-Cluster_2
Caption: . A network graph of unbiased gene-to-gene clustering was constructed ( Figure 2B , **Table S3**)  Click here for additional data file
Genes (749): CDK11A ITGA8 ASCC1 AKIRIN2 RAD52 RRP12 HMGN5 NSL1 MAEA RBM19 U2AF1 CMKLR1 CAD UBQLN4 AAAS BYSL CASP2 NUP205 HDAC1 RIF1 KLHL18 CPSF4 ACTR2 NCAPG2 KPNA2 AATF MCM4 HIC1 BLM SSRP1 BUB1 ADAP2 PRC1 NUP35 ATAD5 SDAD1 CIP2A DEPDC1B KIF18B GNB5 BIRC5 GEMIN6 LIN9 CAPZB ALMS1 NINJ1 C1QB CDC25A SNU13 SSB NDC80 SHCBP1 NUP133 CENPP GTSE1 INCENP MTRR TUBA4A MCM10 CHTF18 HEATR1 RNGTT EIF4A3 SURF6 SRP72 BRIP1 DYNC2I2 DBNL MASTL SPC25 SMG8 L3MBTL3 DDX24 EXO1 E2F8 DIS3 ZNF704 CDC45 TRNT1 LMNB2 BTF3L4 MCM2 TFAM LBR ST13 CDK2 RANBP1 SASS6 BAZ1B MERTK BZW1 GXYLT1 UQCC1 IGF2BP3 TADA2A NEK2 CPSF2 DHX37 CKAP2 CCNB3 SNRPE CCT2 KIF11 CLSPN CDK1 TAF15 UBE2S NUCLEOLIN NOL10 RAD51 CENPE RPF2 NOP2 SRSF3 MRPS5 URI1 WDR4 PSPC1 HNRNPA0 TCP1 COTL1 SNAI2 NDE1 MECR MTPAP RAD54L NAT10 CDC7 CDC6 MATR3 NOC2L CENPM HNRNPH2 APBB1 UBE2O TEX10 CAPZA2 RHNO1 ZRANB3 MYEF2 CCDC12 AOAH SRSF2 NMT1 AGPAT5 HMGN4 GABPB2 CLNS1A SET DGUOK CDCA7 C1D CAP1 SYNCRIP IARS1 EMG1 DDX19B CNOT9 HNRNPAB CBX1 ANAPC1 LSG1 REXO4 THOC5 GINS1 TRAM1 ACAT1 PLA2G4A RTTN KIF23 DPF2 MAD2L1 IWS1 PROS1 NUSAP1 ARL5A WEE1 CENPA NOLC1 FANCD2 DDX27 TOP3A KIF18A ORC4 CDC20 MTBP NT5C2 SF3B3 ORC2 INTS7 PARP1 TOPBP1 CENPI PPIG HSPD1 RAD18 E2F7 HTR7 NDC1 UBE2C DCAF13 ERH CEP55 GART ODF2 ATAD2 DIAPH3 PYGO1 TMX3 SRGAP2 HPF1 SEPHS1 TRMT61A ATR GMNN RACGAP1 METTL25B TWF2 S100A16 CFH CEP128 NIP7 TUBGCP3 RTKN2 TUBA3E CPAP UBASH3B PRPF3 FANCB HARS1 CPSF3 SIGLEC1 BRCA1 PRPF4 MPHOSPH10 METTL13 SRPK1 CENPO RBM27 HYLS1 WRAP73 MAK16 TWNK EFTUD2 DKC1 PARPBP CENPS G2E3 NUCKS1 FGR TTK RBMX TIMM22 RRM2 ASXL1 TAF5 NOP56 EIF3J CCNF SMARCA5 EIF2S2 KNSTRN PSME3 UHRF1 NCAPG MSTO1 BRMS1L SRM C1QBP WDR54 SLC25A32 QTRT2 H2AZ1 HELLS PCNA ELOA FOXM1 SNRNP40 TRA2B POLD3 SESTD1 NUDC CENPU SIKE1 ARF5 TCOF1 SNRPD1 KHDRBS1 AURKA KIF15 MCM3 NOP58 FTSJ3 GOT2 CTSS SRSF10 TUBB EBNA1BP2 NAA15 NUDT1 CENPW NUP107 PLBD1 PPID DHX36 RAD54B MYBBP1A SH2D1B CSE1L MTFR2 KNTC1 TERF2 MRNIP DSCC1 EZH2 TCERG1 PRIMPOL TSLIG3B NCDN ABI2 AFAP1L2 PAK3 GSPT1 UBE2T PIF1 NMRK2 LDHB NSD2 POC1A MIB1 ABCF2 CDKN3 WBP11 GLRX3 DUT ASPM CSNK1D MAD2L1BP ECT2 NLK RBBP7 RPA2 WDR3 EDC4 TUBA1A DLGAP5 STN1 NSUN2 NOL8 EIF3I ZWILCH MBNL1 FBXO39 EPHB2 PBK NPM3 RIOK1 MTHFD1L RRM1 MCM6 GGA2 HNRNPLL DBF4 NUP160 RRP1B BUB3 FBXO5 MCTS1 NUDT21 MCPH1 PDHX ACTL6A GZMA CCNA2 ZNF800 UTP4 KIF14 MZT1 CENPL UBE2N RRP36 HSPA4 TMPO DUS4L CCT8 SENP1 RBL1 TBP IMPDH2 MTMR1 UTP6 ANP32B PSIP1 CCL26 SHMT1 CCT7 MTHFD1 TFCP2 MIS12 ATAD3A GAS2L3 SLC11A1 C1orf198 NUP43 PTMA CCNB2 RBBP4 NUP85 CTSC TMEM26 MCM9 STARD8 POLA1 LMF1 WDR18 PTGES3 CCDC77 MRE11 CHTF8 R3HCC1 ARHGAP11A NEIL3 CENPQ SHISA2 CYP11A1 DDX47 ZNF281 PAICS DNA2 ITPA GNL2 RUVBL2 HSP90AB1 EFHD2 TRABD MAPK11 UBA5 ESPL1 RRP15 KPNB1 XPO4 RAE1 SACK1D SPDL1 FABP7 HASPIN C1QC SAMD13 DHX15 MRPL22 FCF1 CDV3 FANCI CCT6A UBA2 MMS22L LAS1L PA2G4 DHX33 BMS1 MYB POLR1B CDCA3 TUBG1 STMN1 AHSA1 LSM3 ESCO2 MIS18A DCLRE1A MSH2 DDX18 CENPT CEP192 RUVBL1 GINS2 HAUS8 MILR1 DTYMK FANCF MCTP1 RANBP3 NOL9 ASF1A SRSF6 TACC3 SF3A2 ALYREF HNRNPA3 SUMO2 MAX NUF2 GCNT1 IL6R PUF60 CEP135 IPO9 OIP5 HMGB2 GFI1 MED24 CTPS1 RCC1 THYN1 TTF2 TTC27 CDCA7L CTSH LARP7 ARHGAP19 B4GALNT4 SARNP KMT5A SRRM1 LRRC52 KIF4A SLX4IP NUP93 THOP1 HDGF TBC1D16 NUBP2 TICRR TRAIP RFC3 ALG8 JPH1 PDE12 CCNE2 CLSTN3 GPSM2 TMEM268 TUBB3 NUP62 CENPF ANAPC7 JPT2 KDM1A NUP88 ELP2 RBM26 RANBP2 SMC3 C1QA SUZ12 CIZ1 SNRPF TERF1 SEPTIN11 TFDP2 SAP30 HNRNPA2B1 MRPS7 PRPS1 ILF2 TCF12 DEPDC1 SFR1 WDR5 POLRMT SART3 RNPS1 RPA1 GAR1 SMC4 MYBL2 PLK4 TOP2A PPM1G SEPTIN7 SUV39H1 THAP5 ZNF512 LYAR SF3A3 FANCL CCT5 BPNT1 CHEK1 CSF2RA GNL3 FPGS ACTB ENTPD1 SNRPA1 NAA50 EIF2B3 TMX4 KIF20A DBF4B ANGPT1 SPECC1 RRP9 RNASE6 EPRS1 GMPS WDHD1 METTL6 DDX21 CEP83 BORA UTP25 HNRNPU TPX2 DHODH ILKAP CUEDC2 SETDB2 ORC6 ZC3H14 GTF3C5 CDT1 CDC27 POLE3 CBX3 B4GALT7 KCNA3 HMGB3 SEH1L LSM4 PHF6 CHM COPS7B HMGB1 ZW10 SMARCB1 ADCY9 LSM7 DCUN1D5 STIL HJURP MGME1 MBNL3 FEN1 AGO3 CEP112 PTTG1 MAGOH INTS13 TNPO2 MSH6 IFITM3 NUP54 DDX49 PKN3 TMSB15B TDG PLK1 ASNSD1 TKT RAN ERCC6L GTF2F2 CENPN ASS1 TFDP1 FAAP24 SKA3 REPS1 FARSB NEDD1 CKAP5 CAPZA1 KPNA4 GEMIN5 TRIP13 GRAMD1B CIT E2F1 LMNB1 MMD SRSF1 WDR77 SETD6 ORC1 BUB1B POLR3B TBL3 SGO1 TRAP1 SLC25A38 HAT1 FUBP1 DTL PUS1 PAXIP1 MTA1 CKAP4 TNPO3 NCAPD2 SF3B4 SMARCE1 CPSF6 NUP37 DUSP4 RAD21 PNRC2 RCOR1 TYMS SEC61A2 IL2RB VPS35L PPP2R5C PPP1R8 LUC7L2 NUP58 FAM120A PRIM2 NEMP2 AKT1 BRCA2 HMMR IFT52 KAT2A PNN STAP1 TALDO1 RBP5 MTA2 CCR2 MCM5 NONO NOD1 TRIM59 PRPF19 UNG CDC16 ORC5 DNAJC9 SLC38A6 NCAPH HMGA1 GLE1 EIF2B2 DCK ILF3 CHLSN DNAJA2 MTF2 NUP42 CENPC CCT4 CHEK2 RARS1 CCR9 CBX5 LNPK AP1M1 SRPRB

Column: Table_3.xlsx-Sheet1-Cluster_3
Caption: . A network graph of unbiased gene-to-gene clustering was constructed ( Figure 2B , **Table S3**)  Click here for additional data file
Genes (201): AAMDC PTGES3L CALM1 GUF1 CHDH PGPEP1L DECR1 DENND11 PXMP4 CRIM1 TMPRSS15 BBOF1 GAA RAB36 MARCHF5 TST ANKRD6 AADAC TDP1 FNDC3A HESX1 ROS1 CRIPT L2HGDH ASPG SRI BORCS8 SYTL4 MPV17L2 CEP20 PPDPF GALNT12 TMOD3 MYL12A PGM3 CFAP36 POLE4 ZDHHC3 TUBB1 SNX19 HAGHL ABCD4 ATP11B PPFIBP2 EXT2 MKNK1 GLT8D2 POU2F3 ACSS3 DONSON CYP2D6 MPPED2 CWH43 HIBADH TMEM220 HS1BP3 PFKFB1 NFX1 CDCP2 F7 CTBS TCAIM EXOSC9 SDCBP ARL6 AGMO MTA3 DNAH12 FAHD1 FOXP2 SLC9D1 DOP1B CLIC6 RHBDD1 SULT1B1 ENPP3 PCK1 LGALSL ACSL3 ACOX3 KLHL38 CHUK CBR1 GLB1 SLC39A9 UROS ADAM10 MPZL1 CRCP MCUB TMEM14C SAT1 GABPB1 HUS1 ATP6AP1 C5orf22 LSM6 RRAGD C1orf115 POF1B ENPP4 RGL1 MFAP3 NSMCE3 MRPS9 SMPD3 MRPS2 UBXN4 PRKX CTPS2 HINT3 FDXR ALOX5 AQP11 SCRN3 SLC49A3 C17orf75 PIGR VEGFD PRKG2 STON2 TRMT5 CLTCL1 CFAP65 SALL4 TTC32 NUDT5 SYCP2 PHETA1 C1QTNF4 TMTC4 RFX4 TUBGCP2 CHST3 SH3BP2 NAXD MLYCD ATG5 ADHFE1 JAG1 LYRM2 CADPS2 PINK1 SERPINF2 ATG4C ARMH1 COXFA4L3 LYPLA1 COMMD6 UBE2J1 GPR37L1 TARS3 KIF3A RSPH9 LNX1 CAMK1D MAN1B1 ITIH2 SLC37A4 LEPROT ANKRD26 ZNF541 UFL1 CDC23 SEMA5A RWDD3 LARS2 NOXRED1 ARFIP1 TMEM53 BRI3 STEEP1 ELP6 MXI1 ERICH1 KDSR IPMK IMPACT SH3BGRL2 DERA ACAD9 EPHX4 GTPBP6 MED10 AP5Z1 ANO10 ESYT2 ZNHIT6 IFT25 CCDC177 HKDC1 MALRD1 POT1 LGMN PEX11G ACTR10 ALAD TMEM130 TRAF3IP2 C1orf21 HSD17B2

Column: Table_3.xlsx-Sheet1-Cluster_4
Caption: . A network graph of unbiased gene-to-gene clustering was constructed ( Figure 2B , **Table S3**)  Click here for additional data file
Genes (181): HGF MLPH GRP LIPG VCAN CRABP2 GJD3 PARVB CELSR1 STC1 CAMK4 NRG1 KRT12 MET TAOK3 KCNJ5 RUSC2 SPRED1 RND3 SLC2A9 SLC7A5 PDLIM1 OLFM1 CREM CD55 KRT15 LRP8 MAP3K5 ANXA5 B4GALT1 C1QL1 AJAP1 HSPA12A ABHD12B PTK7 ENDOD1 SDK2 MPZL3 HHIPL1 CLDN34 PDGFB NES ABCB5 CLDN2 ADAM17 XG RAB7B PKP1 SLC7A1 TGFB3 HIF3A CD47 KRT23 CEBPB TMEM61 GJB3 UCHL1 ABL2 KRT75 THY1 POGLUT2 EDNRB FAH IL1R2 CSF3 TMPRSS4 NIPAL4 CHRDL2 ABCC3 TRPA1 FSCN1 PCYOX1L SEMA7A PPP2R2B HSD17B12 GNG12 CCND1 NOS2 MAP2K3 FAM3C SLC6A13 TIMP2 TFCP2L1 GABRA5 CD81 DYRK3 LITAF RFLNB FTL CRYBG2 PIEZO1 MID1 CLDN1 SLC39A6 LOXL3 WWC3 SERPINB5 P4HA1 DUOX2 LRRC8A FSTL1 WLS TMEM100 SDC1 ACKR4 FADS2 PACSIN3 OTOP1 THBS1 MYBPH GNAZ PRDM8 SLC38A3 IL1RAP ADPGK FHL3 MAML2 ITGB6 NPTX1 ADAMTS8 MASP2 RAP1B WNT9A PTGER3 ADGRG1 COLGALT2 ACTG1 SEMA3F IRX1 TUBA4B SLC16A1 IL1B UMOD ELOVL3 FARP1 WDCP LPCAT2 EPB41L4A RHPN2 SERPINE2 INHBA SRGAP1 SLC2A1 WNT5B B3GNT2 TUBB2B INF2 PAQR8 OSTM1 TGFBR3 VRTN CEMIP ATF3 COL14A1 DUSP6 ITGA2 ADAMTS14 PROM1 ITPKB ADORA1 SOWAHC TNFRSF11B MAL2 DCSTAMP LGR6 BAIAP2 NADK2 SIX1 TGFBI PLK2 CTH GPC1 PODXL2 DOK4 SLC1A4 SLC16A3 IL33R UNC119 SLAIN1 MNX1 ITGB1

Column: Table_3.xlsx-Sheet1-Cluster_5
Caption: . A network graph of unbiased gene-to-gene clustering was constructed ( Figure 2B , **Table S3**)  Click here for additional data file
Genes (129): SOCS1 GMFB MNAT1 CD80 DALRD3 CCL1 B3GNT9 HSPA12B SLC25A29 B3GNT7 DOCK9 IL12A TTC3 UCKL1 NAMPT SETX RPA3 IL4I1 ART1 P2RX7 THEMIS2 OTUD4 RBM43 LY6E CNP CLTRN GIMAP5 ADAMTSL2 IRF7 PMAIP1 ARHGEF7 TBC1D22B STING1 CMTM6 TOMM34 SARAF CD274 RPP40 CPEB1 GFER SAMHD1 GBE1 VPS54 HK2 IFNG TMEM248 RANGAP1 TNIP3 LPAR6 CHPT1 MASP1 PDX1 KAZN HS6ST1 TSEN15 IFNAR1 IL10 RRAGA PTPN2 EIF2AK1 STAT2 OGFR CHAF1B PATL2 DNAJC7 SUDS3 KCTD20 TAP2 BATF3 PSTPIP2 TM9SF2 POLDIP3 ARID5A BCL2L10 TMEM164 STAT5B IRF9 PLA2G6 LRRC75A IRF8 PGS1 PTPRE RNF24 STK4 SLC6A6 MTHFD2 RNF19B TAP1 IRF1 TOX3 IL17RA PPP2R5A STARD5 ETV6 NTNG2 DAZAP1 ALS2CL ACTR3 SEPTIN8 GDA TAPBPL SERPING1 DLL4 RNF216 SLBP SUCO MIER1 MAT2B TM4SF19 C1R C1S NLRC5 RP9 STAT1 PPP3R1 SLC7A3 CASP1 ETV7 UBE2D2 PFKP FOXK2 TRAFD1 ETV4 IFNAR2 PCGF5 ABLIM2 HMBOX1 PHYHD1 ADM

Column: Table_3.xlsx-Sheet1-Cluster_7
Caption: . A network graph of unbiased gene-to-gene clustering was constructed ( Figure 2B , **Table S3**)  Click here for additional data file
Genes (42): FMR1 USP18 IFIH1 IFI35 ZC3HAV1 PARP9 CMPK2 MOV10 APAF1 SHISA5 EPSTI1 CARS1 SAMD9L GBP1 MINDY3 CMTR1 TLR3 RNF213 IFIT5 MX1 TRANK1 HELZ2 IFI6 ADAR NMI SMCHD1 USP25 DTX3L NANP CALCOCO2 NBN PARP12 OASL CAMKK2 RSAD2 MITD1 ZNFX1 EIF2AK2 TRIM25 PXK DHX58 SNX10

Column: Table_3.xlsx-Sheet1-Cluster_8
Caption: . A network graph of unbiased gene-to-gene clustering was constructed ( Figure 2B , **Table S3**)  Click here for additional data file
Genes (16): TNFSF15 TGM4 FCER2 CA2 DIO2 HOXB13 RALGPS2 ARL5B TFPI GALNT3 RAB31 FSTL4 LCA5L ANKFN1 KCNG3 PRKAR2B

Column: Table_3.xlsx-Sheet1-Cluster_9
Caption: . A network graph of unbiased gene-to-gene clustering was constructed ( Figure 2B , **Table S3**)  Click here for additional data file
Genes (20): KBTBD2 B3GALT5 VCAM1 PRKAR2A SLC6A14 NOXO1 EHF LONRF2 FANCA SBNO2 IL22 TNFRSF6B MAP3K8 SOCS3 TIFA NEURL1 HTR4 PDCD1LG2 CPT1A CISH

Column: Table_3.xlsx-Sheet1-Cluster_10
Caption: . A network graph of unbiased gene-to-gene clustering was constructed ( Figure 2B , **Table S3**)  Click here for additional data file
Genes (17): ACBD5 PALMD CDHR5 TMEM125 LACTB2 PDCD10 ESRRG PLS1 FAM234A HEXB KLHL27 ITM2B EEIG1 RNF128 MAP7D2 TMEM259 PPM1A

Column: Table_3.xlsx-Sheet1-Cluster_11
Caption: . A network graph of unbiased gene-to-gene clustering was constructed ( Figure 2B , **Table S3**)  Click here for additional data file
Genes (16): ST3GAL2 TRIB2 WDR86 TUBB6 PDE4B PDGFD RNH1 HAS2 GFPT2 RBMS1 MDFIC PTP4A3 ACTN1 SLC29A1 CLIP2 SLC6A9

Column: Table_3.xlsx-Sheet1-Cluster_12
Caption: . A network graph of unbiased gene-to-gene clustering was constructed ( Figure 2B , **Table S3**)  Click here for additional data file
Genes (14): CYYR1 SLC7A4 GFRA3 ENPP6 KCNE3 INPP4B FAM3D CCDC125 NECTIN3 FGFRL1 MPP7 RAPGEF5 TMTC2 ARFGEF1
